Gene lists read by software from the paper's tables and supplementary files (Rummagene). Names were converted to human gene symbols, whatever the organism studied; row order is not kept.

Genes (15): RB1, SLC29A1, MTOR, OBSCN, ABCB1, KIT, NQO1, EGFR, ATM, TERT, VHL, IDH1, GGH, FBXW7, CDKN2A
Column: 12957_2025_4016_MOESM1_ESM.xlsx-Sheet1-Supplementary_table_1_The_panel_of_95_known_cancer_genes_for_NGS

Genes (13): TENT4A, IDH2, ERBB2, TP53, DCK, NRAS, SMAD4, KRAS, ABCC4, XPC, CMPK1, GNA11, MTRR
Column: 12957_2025_4016_MOESM1_ESM.xlsx-Sheet1-Unnamed_1

Genes (14): PDGFRA, MAP2K1, C8orf34, GNAQ, ERBB4, JAK1, TPMT, XRCC1, CSF1R, AKT1, NT5C2, SMO, DDR2, NCF4
Column: 12957_2025_4016_MOESM1_ESM.xlsx-Sheet1-Unnamed_2

Genes (14): PIK3CA, POLR1G, TYMS, NOS3, DHFR, SOD2, GNAS, FOLR3, RRM1, CTNNB1, JAK2, ERCC1, MED12, CBR3
Column: 12957_2025_4016_MOESM1_ESM.xlsx-Sheet1-Unnamed_3

Genes (14): UGT1A1, CDA, DPYD, GSTP1, PTEN, MET, APC, MSH3, SRC, FOXL2, ESR1, JAK3, SEMA3C, CYBA
Column: 12957_2025_4016_MOESM1_ESM.xlsx-Sheet1-Unnamed_4

Genes (14): KDR, DYNC2H1, NOTCH2, UMPS, MTHFR, HRAS, STK11, CYP19A1, ATIC, RAC2, GALNT14, CDC5L, SLC19A1, ESR2
Column: 12957_2025_4016_MOESM1_ESM.xlsx-Sheet1-Unnamed_5

Paper: PMC12512643
